Paper: PMC6934666
Gene lists read by software from the paper's tables and supplementary files (Rummagene). Names were converted to human gene symbols, whatever the organism studied; row order is not kept.

Column: 41598_2019_Article_56790.nxml--Gene_ID
Caption: highlighted intra-hepatic changes associated with cholesterol homeostasis, detoxification potential, hepatic damage and fibrosis (Table **4**)  Differentially expressed plasma proteins relevant to cholesterol homeostasis, ROS detoxification potential and liver damage and fibrosis, and their relationships to gene expression altered in both fetal and postnatal lifeCholesterol homeostasisAPOA1APOA2APOA4APOC3APODAPOMROS detoxification potentialCATGPX3SOD3Damage/fibrosisCOL1A1COL1A2COL2A1COL5A1
Genes (17): COL18A1 COL1A1 COL27A1 COL4A1 COL4A2 COL4A4 COL4A5 COL4A6 COL6A6 FGF7 FGFR2 FGFR3 FGFRL1 SMAD3 SMAD7 TGFA TGFBI

Column: 41598_2019_Article_56790.nxml--Plasma_protein
Genes (13): APOA1 APOA2 APOA4 APOC3 APOD APOM CAT COL1A1 COL1A2 COL2A1 COL5A1 GPX3 SOD3

Column: 41598_2019_56790_MOESM1_ESM.docx-0-Gene
Caption: postnatal health outcomes. First degree male relatives of hyperandrogenaemic PCOS patients exhibit dyslipidaemia and hyperinsulinaemia26–28,**3**  Supplementary information
Genes (14): ABCC2 APOA4 APOA5 CYP7A1 GPX4 GPX7 GSS GSTM1 GSTO1 HMGCR HMGCS1 NR1H4 RXRG XDH

Column: 41598_2019_56790_MOESM1_ESM.docx-2-Cholesterol_synthesis
Caption: postnatal health outcomes. First degree male relatives of hyperandrogenaemic PCOS patients exhibit dyslipidaemia and hyperinsulinaemia26–28,**3**  Supplementary information
Genes (68): ABCB4 ABCC2 ABCC4 ABCG5 ABCG8 APOA1 APOA2 APOA4 APOA5 APOC3 APOD APOF APOM CAT COL18A1 COL1A1 COL1A2 COL27A1 COL2A1 COL4A1 COL4A2 COL4A4 COL4A5 COL4A6 COL5A1 COL6A6 CYP51A1 CYP7A1 DHCR7 FDPS FGF7 FGFR2 FGFR3 FGFRL1 GPX3 GPX4 GPX7 GSR GSS GSTM1 GSTM4 GSTO1 HMGCR HMGCS1 HSD17B7 LRP1 LRP5 MVD NR1H4 NR1I2 NSDHL PPARA PRDX5 QDPR RDX RXRG SLCO2B1 SMAD3 SMAD7 SOD3 SQLE TGFA TGFBI TXN UGDH UGT2B7 UGT3A2 VDR
